Paper: PMC5374706
Source: Rummagene, which extracts columns of genes from supplementary tables. Genes are given as human symbols even where the study used another organism, and not in the table's order.

Column: 12864_2017_Article_3604.nxml--Gene
Caption: the 18 miRNAs in the final feature set. The results are shown in Table **3**  The list of 23 genes and associated cancer sitesBCL2MMP2E2F1MMP9AKT1HSP90B1CHUKIL6NFIASCARB1RHOBLMO2NFIXSTMN1ARPP19MIFABCB1MEF2CCAB39RAB14TMED7UBE2HMYB
Genes (23): UBE2H, CHUK, E2F1, NFIA, BCL2, RAB14, ABCB1, MYB, ARPP19, MMP9, LMO2, CAB39, MIF, TMED7, AKT1, MEF2C, NFIX, STMN1, MMP2, HSP90B1, SCARB1, IL6, RHOB
